Gene lists read by software from the paper's tables and supplementary files (Rummagene). Names were converted to human gene symbols, whatever the organism studied; row order is not kept.

Genes (6): ATG5, ATG16L1, ATG7, ATG12, ATG4C, GAPDH
Column: 13046_2019_1287_MOESM5_ESM.docx-0-Gene
Caption: II instrument (Roche, Switzerland). PCR were conducted using the following cycling parameters: pre-denaturation at 9**5**  Table S1. Sequences of primers used for RT-qPCR. (DOCX 14 kb)

Genes (13): ATG2B, ATG7, ATG9B, ATG4C, ATG9A, ATG10, ATG4A, ATG2A, ATG16L1, ATG3, ATG12, ATG16L2, ATG5
Column: 13046_2019_Article_1287.nxml--Variable

Paper: PMC6617611
